Paper: PMC4120837
Source: Rummagene, which extracts columns of genes from supplementary tables. Genes are given as human symbols even where the study used another organism, and not in the table's order.

Column: v1.xml-Table_1-Unnamed_2
Genes (11): CDK10, ATM, MX2, HERC2, TYR, MTAP, FLACC1, PARP1, NCOA6, PLA2G6, MYH7B
